Paper: PMC5517040 (part 38 of 40)
Gene lists read by software from the paper's tables and supplementary files (Rummagene). Names were converted to human gene symbols, whatever the organism studied; row order is not kept.

Column: pcbi.1005633.s013.xlsx-Table_S11-Unnamed_905
Caption: influenza symptoms, as shown in Fig 3 and S2 Fig. There were 10 sDNBs (**S11 Table**)  sDNB and early-warning signals based on the other threshold.(XLSX)  Click here for additional data file
Genes (6): PENK, PTK2B, MAPK14, PCSK1, TRIM27, RFK

Column: pcbi.1005633.s013.xlsx-Table_S11-Unnamed_906
Caption: influenza symptoms, as shown in Fig 3 and S2 Fig. There were 10 sDNBs (**S11 Table**)  sDNB and early-warning signals based on the other threshold.(XLSX)  Click here for additional data file
Genes (6): NLGN4Y, SLC2A1, TCN1, PSAP, PTP4A1, ALPI

Column: pcbi.1005633.s013.xlsx-Table_S11-Unnamed_907
Caption: influenza symptoms, as shown in Fig 3 and S2 Fig. There were 10 sDNBs (**S11 Table**)  sDNB and early-warning signals based on the other threshold.(XLSX)  Click here for additional data file
Genes (6): NEDD4L, CD47, YME1L1, BRD7, RELB, PRDX4

Column: pcbi.1005633.s013.xlsx-Table_S11-Unnamed_908
Caption: influenza symptoms, as shown in Fig 3 and S2 Fig. There were 10 sDNBs (**S11 Table**)  sDNB and early-warning signals based on the other threshold.(XLSX)  Click here for additional data file
Genes (5): OR2S2, GLTP, SMPDL3A, MAX, LILRA1

Column: pcbi.1005633.s013.xlsx-Table_S11-Unnamed_909
Caption: influenza symptoms, as shown in Fig 3 and S2 Fig. There were 10 sDNBs (**S11 Table**)  sDNB and early-warning signals based on the other threshold.(XLSX)  Click here for additional data file
Genes (6): PANK2, BEX3, ZNF672, PSEN1, PPP1R12A, ZFP36

Column: pcbi.1005633.s013.xlsx-Table_S11-Unnamed_910
Caption: influenza symptoms, as shown in Fig 3 and S2 Fig. There were 10 sDNBs (**S11 Table**)  sDNB and early-warning signals based on the other threshold.(XLSX)  Click here for additional data file
Genes (6): STXBP3, STX3, RMND5B, RIF1, YOD1, CNTNAP1

Column: pcbi.1005633.s013.xlsx-Table_S11-Unnamed_911
Caption: influenza symptoms, as shown in Fig 3 and S2 Fig. There were 10 sDNBs (**S11 Table**)  sDNB and early-warning signals based on the other threshold.(XLSX)  Click here for additional data file
Genes (6): STEAP3, MSRB1, SCARA3, DBT, YIPF4, FYB1

Column: pcbi.1005633.s013.xlsx-Table_S11-Unnamed_912
Caption: influenza symptoms, as shown in Fig 3 and S2 Fig. There were 10 sDNBs (**S11 Table**)  sDNB and early-warning signals based on the other threshold.(XLSX)  Click here for additional data file
Genes (6): RAB5IF, TLR7, HMGCL, PDK4, NASP, POLR2H

Column: pcbi.1005633.s013.xlsx-Table_S11-Unnamed_913
Caption: influenza symptoms, as shown in Fig 3 and S2 Fig. There were 10 sDNBs (**S11 Table**)  sDNB and early-warning signals based on the other threshold.(XLSX)  Click here for additional data file
Genes (6): BACH1, UBE2Z, MT1HL1, GM2A, NDUFA5, SYNDIG1

Column: pcbi.1005633.s013.xlsx-Table_S11-Unnamed_914
Caption: influenza symptoms, as shown in Fig 3 and S2 Fig. There were 10 sDNBs (**S11 Table**)  sDNB and early-warning signals based on the other threshold.(XLSX)  Click here for additional data file
Genes (6): IPO4, SH2D4A, FIBP, FTCD, SCT, CYFIP1

Column: pcbi.1005633.s013.xlsx-Table_S11-Unnamed_915
Caption: influenza symptoms, as shown in Fig 3 and S2 Fig. There were 10 sDNBs (**S11 Table**)  sDNB and early-warning signals based on the other threshold.(XLSX)  Click here for additional data file
Genes (6): NUDC, LAT2, CD58, SERPINB6, ARSJ, YKT6

Column: pcbi.1005633.s013.xlsx-Table_S11-Unnamed_916
Caption: influenza symptoms, as shown in Fig 3 and S2 Fig. There were 10 sDNBs (**S11 Table**)  sDNB and early-warning signals based on the other threshold.(XLSX)  Click here for additional data file
Genes (6): FLI1, YME1L1, TRIM58, CFHR5, FHL2, AIF1

Column: pcbi.1005633.s013.xlsx-Table_S11-Unnamed_917
Caption: influenza symptoms, as shown in Fig 3 and S2 Fig. There were 10 sDNBs (**S11 Table**)  sDNB and early-warning signals based on the other threshold.(XLSX)  Click here for additional data file
Genes (6): TMEM177, CYRIA, TPD52L2, SAP30L, CPLANE1, EIF4E2

Column: pcbi.1005633.s013.xlsx-Table_S11-Unnamed_918
Caption: influenza symptoms, as shown in Fig 3 and S2 Fig. There were 10 sDNBs (**S11 Table**)  sDNB and early-warning signals based on the other threshold.(XLSX)  Click here for additional data file
Genes (6): ASIC1, OSTM1, GRB7, ZNF267, VGLL3, RNF31

Column: pcbi.1005633.s013.xlsx-Table_S11-Unnamed_919
Caption: influenza symptoms, as shown in Fig 3 and S2 Fig. There were 10 sDNBs (**S11 Table**)  sDNB and early-warning signals based on the other threshold.(XLSX)  Click here for additional data file
Genes (6): SNX17, MPC2, RTN1, POLR2F, MAOA, POLB

Column: pcbi.1005633.s013.xlsx-Table_S11-Unnamed_920
Caption: influenza symptoms, as shown in Fig 3 and S2 Fig. There were 10 sDNBs (**S11 Table**)  sDNB and early-warning signals based on the other threshold.(XLSX)  Click here for additional data file
Genes (6): SFT2D2, PGLS, ADRB2, ATF2, TBCC, UGGT2

Column: pcbi.1005633.s013.xlsx-Table_S11-Unnamed_921
Caption: influenza symptoms, as shown in Fig 3 and S2 Fig. There were 10 sDNBs (**S11 Table**)  sDNB and early-warning signals based on the other threshold.(XLSX)  Click here for additional data file
Genes (6): MTUS1, DDAH2, CHFR, SPAG7, ZIC3, OLFM4

Column: pcbi.1005633.s013.xlsx-Table_S11-Unnamed_922
Caption: influenza symptoms, as shown in Fig 3 and S2 Fig. There were 10 sDNBs (**S11 Table**)  sDNB and early-warning signals based on the other threshold.(XLSX)  Click here for additional data file
Genes (6): PRPS2, RSU1, DECR2, UBE2W, ZNF292, PPA2

Column: pcbi.1005633.s013.xlsx-Table_S11-Unnamed_923
Caption: influenza symptoms, as shown in Fig 3 and S2 Fig. There were 10 sDNBs (**S11 Table**)  sDNB and early-warning signals based on the other threshold.(XLSX)  Click here for additional data file
Genes (6): MTMR6, MMRN1, CLC, CNPPD1, COQ7, GART

Column: pcbi.1005633.s013.xlsx-Table_S11-Unnamed_924
Caption: influenza symptoms, as shown in Fig 3 and S2 Fig. There were 10 sDNBs (**S11 Table**)  sDNB and early-warning signals based on the other threshold.(XLSX)  Click here for additional data file
Genes (6): NUDT18, TMEM14B, RAP2A, ARNT2, MINDY2, FOLR2

Column: pcbi.1005633.s013.xlsx-Table_S11-Unnamed_925
Caption: influenza symptoms, as shown in Fig 3 and S2 Fig. There were 10 sDNBs (**S11 Table**)  sDNB and early-warning signals based on the other threshold.(XLSX)  Click here for additional data file
Genes (6): DEFA4, ACSL4, ZCCHC10, SYNE2, RACGAP1, RAB29

Column: pcbi.1005633.s013.xlsx-Table_S11-Unnamed_926
Caption: influenza symptoms, as shown in Fig 3 and S2 Fig. There were 10 sDNBs (**S11 Table**)  sDNB and early-warning signals based on the other threshold.(XLSX)  Click here for additional data file
Genes (6): MXD1, PTPRO, SLPI, NDUFB7, UBE2Z, VTN

Column: pcbi.1005633.s013.xlsx-Table_S11-Unnamed_927
Caption: influenza symptoms, as shown in Fig 3 and S2 Fig. There were 10 sDNBs (**S11 Table**)  sDNB and early-warning signals based on the other threshold.(XLSX)  Click here for additional data file
Genes (6): FCAR, ZC3H12A, ATP9A, KANK2, DEK, CTNS

Column: pcbi.1005633.s013.xlsx-Table_S11-Unnamed_928
Caption: influenza symptoms, as shown in Fig 3 and S2 Fig. There were 10 sDNBs (**S11 Table**)  sDNB and early-warning signals based on the other threshold.(XLSX)  Click here for additional data file
Genes (6): PTPN3, B3GNT2, TREM1, USP33, CYCS, HAUS4

Column: pcbi.1005633.s013.xlsx-Table_S11-Unnamed_929
Caption: influenza symptoms, as shown in Fig 3 and S2 Fig. There were 10 sDNBs (**S11 Table**)  sDNB and early-warning signals based on the other threshold.(XLSX)  Click here for additional data file
Genes (6): FZD2, DLL3, HHIPL2, TNF, RB1CC1, ASCC2

Column: pcbi.1005633.s013.xlsx-Table_S11-Unnamed_930
Caption: influenza symptoms, as shown in Fig 3 and S2 Fig. There were 10 sDNBs (**S11 Table**)  sDNB and early-warning signals based on the other threshold.(XLSX)  Click here for additional data file
Genes (6): SS18, PDE4B, SP3, LMAN2, JUN, WSB2

Column: pcbi.1005633.s013.xlsx-Table_S11-Unnamed_931
Caption: influenza symptoms, as shown in Fig 3 and S2 Fig. There were 10 sDNBs (**S11 Table**)  sDNB and early-warning signals based on the other threshold.(XLSX)  Click here for additional data file
Genes (6): SZRD1, MYNN, ARRB1, MAP3K13, GALE, RAB33B

Column: pcbi.1005633.s013.xlsx-Table_S11-Unnamed_932
Caption: influenza symptoms, as shown in Fig 3 and S2 Fig. There were 10 sDNBs (**S11 Table**)  sDNB and early-warning signals based on the other threshold.(XLSX)  Click here for additional data file
Genes (6): PDE8B, FKBP5, MAT2A, GJC1, YBX3, GLIPR1

Column: pcbi.1005633.s013.xlsx-Table_S11-Unnamed_933
Caption: influenza symptoms, as shown in Fig 3 and S2 Fig. There were 10 sDNBs (**S11 Table**)  sDNB and early-warning signals based on the other threshold.(XLSX)  Click here for additional data file
Genes (6): ITM2B, GNA13, ATOX1, SSB, PSMA4, CCDC170

Column: pcbi.1005633.s013.xlsx-Table_S11-Unnamed_934
Caption: influenza symptoms, as shown in Fig 3 and S2 Fig. There were 10 sDNBs (**S11 Table**)  sDNB and early-warning signals based on the other threshold.(XLSX)  Click here for additional data file
Genes (6): DBI, GLDC, IRF9, VAMP4, GRK3, CAMK1G

Column: pcbi.1005633.s013.xlsx-Table_S11-Unnamed_935
Caption: influenza symptoms, as shown in Fig 3 and S2 Fig. There were 10 sDNBs (**S11 Table**)  sDNB and early-warning signals based on the other threshold.(XLSX)  Click here for additional data file
Genes (6): SRP72, PF4V1, RELB, STOML2, PLAAT4, SLC39A9

Column: pcbi.1005633.s013.xlsx-Table_S11-Unnamed_936
Caption: influenza symptoms, as shown in Fig 3 and S2 Fig. There were 10 sDNBs (**S11 Table**)  sDNB and early-warning signals based on the other threshold.(XLSX)  Click here for additional data file
Genes (6): GCA, ADAM9, PRMT3, RCBTB2, SDHB, KCNK1

Column: pcbi.1005633.s013.xlsx-Table_S11-Unnamed_937
Caption: influenza symptoms, as shown in Fig 3 and S2 Fig. There were 10 sDNBs (**S11 Table**)  sDNB and early-warning signals based on the other threshold.(XLSX)  Click here for additional data file
Genes (6): H4C3, SCAF11, SLC7A5, SOWAHC, BLTP1, SOX12

Column: pcbi.1005633.s013.xlsx-Table_S11-Unnamed_938
Caption: influenza symptoms, as shown in Fig 3 and S2 Fig. There were 10 sDNBs (**S11 Table**)  sDNB and early-warning signals based on the other threshold.(XLSX)  Click here for additional data file
Genes (6): RAD21, CD151, MEFV, TMED9, HBEGF, NINL

Column: pcbi.1005633.s013.xlsx-Table_S11-Unnamed_939
Caption: influenza symptoms, as shown in Fig 3 and S2 Fig. There were 10 sDNBs (**S11 Table**)  sDNB and early-warning signals based on the other threshold.(XLSX)  Click here for additional data file
Genes (6): RNF144A, POLR1G, MSH6, RO60, RABGAP1L, SQSTM1

Column: pcbi.1005633.s013.xlsx-Table_S11-Unnamed_940
Caption: influenza symptoms, as shown in Fig 3 and S2 Fig. There were 10 sDNBs (**S11 Table**)  sDNB and early-warning signals based on the other threshold.(XLSX)  Click here for additional data file
Genes (6): DCLRE1B, NPC1L1, TFG, IFNAR1, BIK, EDEM3

Column: pcbi.1005633.s013.xlsx-Table_S11-Unnamed_941
Caption: influenza symptoms, as shown in Fig 3 and S2 Fig. There were 10 sDNBs (**S11 Table**)  sDNB and early-warning signals based on the other threshold.(XLSX)  Click here for additional data file
Genes (6): TYRO3, TNS1, SIRAL2, ADAM10, SMPDL3A, ALDH1A3

Column: pcbi.1005633.s013.xlsx-Table_S11-Unnamed_942
Caption: influenza symptoms, as shown in Fig 3 and S2 Fig. There were 10 sDNBs (**S11 Table**)  sDNB and early-warning signals based on the other threshold.(XLSX)  Click here for additional data file
Genes (6): MBNL1, TAF9, CDH8, SERPINB4, SHTN1, LYN

Column: pcbi.1005633.s013.xlsx-Table_S11-Unnamed_943
Caption: influenza symptoms, as shown in Fig 3 and S2 Fig. There were 10 sDNBs (**S11 Table**)  sDNB and early-warning signals based on the other threshold.(XLSX)  Click here for additional data file
Genes (6): HTR2B, TICAM1, MAX, MCAM, TMSB10, PTPRO

Column: pcbi.1005633.s013.xlsx-Table_S11-Unnamed_944
Caption: influenza symptoms, as shown in Fig 3 and S2 Fig. There were 10 sDNBs (**S11 Table**)  sDNB and early-warning signals based on the other threshold.(XLSX)  Click here for additional data file
Genes (6): IL18R1, CAV2, FECH, NCF4, NRTN, GNA11

Column: pcbi.1005633.s013.xlsx-Table_S11-Unnamed_945
Caption: influenza symptoms, as shown in Fig 3 and S2 Fig. There were 10 sDNBs (**S11 Table**)  sDNB and early-warning signals based on the other threshold.(XLSX)  Click here for additional data file
Genes (6): ERO1B, ETV1, RAB3GAP1, ABCC4, HSPA1B, PYCARD

Column: pcbi.1005633.s013.xlsx-Table_S11-Unnamed_946
Caption: influenza symptoms, as shown in Fig 3 and S2 Fig. There were 10 sDNBs (**S11 Table**)  sDNB and early-warning signals based on the other threshold.(XLSX)  Click here for additional data file
Genes (6): FOXF1, ZNF208, USP25, PRCP, AKR1C3, RSL24D1

Column: pcbi.1005633.s013.xlsx-Table_S11-Unnamed_947
Caption: influenza symptoms, as shown in Fig 3 and S2 Fig. There were 10 sDNBs (**S11 Table**)  sDNB and early-warning signals based on the other threshold.(XLSX)  Click here for additional data file
Genes (6): USP10, SOCS2, ZFAND6, PCMT1, BMP15, ST6GALNAC4

Column: pcbi.1005633.s013.xlsx-Table_S11-Unnamed_948
Caption: influenza symptoms, as shown in Fig 3 and S2 Fig. There were 10 sDNBs (**S11 Table**)  sDNB and early-warning signals based on the other threshold.(XLSX)  Click here for additional data file
Genes (6): CPNE3, C5AR2, MACROD1, ROR2, ATP10D, SH3BP2

Column: pcbi.1005633.s013.xlsx-Table_S11-Unnamed_949
Caption: influenza symptoms, as shown in Fig 3 and S2 Fig. There were 10 sDNBs (**S11 Table**)  sDNB and early-warning signals based on the other threshold.(XLSX)  Click here for additional data file
Genes (6): AP4E1, HBD, NDN, CAST, LPCAT3, ADAM10

Column: pcbi.1005633.s013.xlsx-Table_S11-Unnamed_950
Caption: influenza symptoms, as shown in Fig 3 and S2 Fig. There were 10 sDNBs (**S11 Table**)  sDNB and early-warning signals based on the other threshold.(XLSX)  Click here for additional data file
Genes (6): PLAT, HMBS, MYD88, CALCOCO2, CBR1, CLIC4

Column: pcbi.1005633.s013.xlsx-Table_S11-Unnamed_951
Caption: influenza symptoms, as shown in Fig 3 and S2 Fig. There were 10 sDNBs (**S11 Table**)  sDNB and early-warning signals based on the other threshold.(XLSX)  Click here for additional data file
Genes (6): MSRB1, TAS2R3, COMMD9, DHRS11, ITM2B, CLCC1

Column: pcbi.1005633.s013.xlsx-Table_S11-Unnamed_952
Caption: influenza symptoms, as shown in Fig 3 and S2 Fig. There were 10 sDNBs (**S11 Table**)  sDNB and early-warning signals based on the other threshold.(XLSX)  Click here for additional data file
Genes (6): HCRTR2, AIDA, ESRP1, ATP1B1, LIN7A, NUDT2

Column: pcbi.1005633.s013.xlsx-Table_S11-Unnamed_953
Caption: influenza symptoms, as shown in Fig 3 and S2 Fig. There were 10 sDNBs (**S11 Table**)  sDNB and early-warning signals based on the other threshold.(XLSX)  Click here for additional data file
Genes (6): OPLAH, S100A4, FLAD1, PLK4, PLIN3, SELENOW

Column: pcbi.1005633.s013.xlsx-Table_S11-Unnamed_954
Caption: influenza symptoms, as shown in Fig 3 and S2 Fig. There were 10 sDNBs (**S11 Table**)  sDNB and early-warning signals based on the other threshold.(XLSX)  Click here for additional data file
Genes (6): PLCB1, STX10, CYB5R4, RBX1, IRAK3, MEIS1

Column: pcbi.1005633.s013.xlsx-Table_S11-Unnamed_955
Caption: influenza symptoms, as shown in Fig 3 and S2 Fig. There were 10 sDNBs (**S11 Table**)  sDNB and early-warning signals based on the other threshold.(XLSX)  Click here for additional data file
Genes (6): AZI2, GMDS, NINL, PXMP2, RMND5A, BIRC2

Column: pcbi.1005633.s013.xlsx-Table_S11-Unnamed_956
Caption: influenza symptoms, as shown in Fig 3 and S2 Fig. There were 10 sDNBs (**S11 Table**)  sDNB and early-warning signals based on the other threshold.(XLSX)  Click here for additional data file
Genes (6): TNNI3, NBL1, TNFRSF10B, SHOC2, PTBP3, FUBP1

Column: pcbi.1005633.s013.xlsx-Table_S11-Unnamed_957
Caption: influenza symptoms, as shown in Fig 3 and S2 Fig. There were 10 sDNBs (**S11 Table**)  sDNB and early-warning signals based on the other threshold.(XLSX)  Click here for additional data file
Genes (6): TAS2R13, ICAM4, METTL22, HOMER3, MTX2, PDCD5

Column: pcbi.1005633.s013.xlsx-Table_S11-Unnamed_958
Caption: influenza symptoms, as shown in Fig 3 and S2 Fig. There were 10 sDNBs (**S11 Table**)  sDNB and early-warning signals based on the other threshold.(XLSX)  Click here for additional data file
Genes (6): TMEM260, KPNB1, SLC67A1, CBR1, DENND2B, TRIB1

Column: pcbi.1005633.s013.xlsx-Table_S11-Unnamed_959
Caption: influenza symptoms, as shown in Fig 3 and S2 Fig. There were 10 sDNBs (**S11 Table**)  sDNB and early-warning signals based on the other threshold.(XLSX)  Click here for additional data file
Genes (6): MAGOHB, RB1, ATG12, TSPAN14, PIK3CA, SERPINI2

Column: pcbi.1005633.s013.xlsx-Table_S11-Unnamed_960
Caption: influenza symptoms, as shown in Fig 3 and S2 Fig. There were 10 sDNBs (**S11 Table**)  sDNB and early-warning signals based on the other threshold.(XLSX)  Click here for additional data file
Genes (6): NDFIP1, CINP, TSPO, AOX1, FGF21, RAP2A

Column: pcbi.1005633.s013.xlsx-Table_S11-Unnamed_961
Caption: influenza symptoms, as shown in Fig 3 and S2 Fig. There were 10 sDNBs (**S11 Table**)  sDNB and early-warning signals based on the other threshold.(XLSX)  Click here for additional data file
Genes (6): COQ2, ABCA1, HAT1, TRAPPC13, TJP1, KYNU

Column: pcbi.1005633.s013.xlsx-Table_S11-Unnamed_962
Caption: influenza symptoms, as shown in Fig 3 and S2 Fig. There were 10 sDNBs (**S11 Table**)  sDNB and early-warning signals based on the other threshold.(XLSX)  Click here for additional data file
Genes (6): SPSB1, ADISSP, ENTPD6, DEPTOR, MAPKAP1, TXN2

Column: pcbi.1005633.s013.xlsx-Table_S11-Unnamed_963
Caption: influenza symptoms, as shown in Fig 3 and S2 Fig. There were 10 sDNBs (**S11 Table**)  sDNB and early-warning signals based on the other threshold.(XLSX)  Click here for additional data file
Genes (6): ALDOC, SLC25A24, CLN5, ZNF576, GNA15, GYG1

Column: pcbi.1005633.s013.xlsx-Table_S11-Unnamed_964
Caption: influenza symptoms, as shown in Fig 3 and S2 Fig. There were 10 sDNBs (**S11 Table**)  sDNB and early-warning signals based on the other threshold.(XLSX)  Click here for additional data file
Genes (6): RAB1A, SERPINF2, JUP, NID1, DYNLT3, ZNF267

Column: pcbi.1005633.s013.xlsx-Table_S11-Unnamed_965
Caption: influenza symptoms, as shown in Fig 3 and S2 Fig. There were 10 sDNBs (**S11 Table**)  sDNB and early-warning signals based on the other threshold.(XLSX)  Click here for additional data file
Genes (6): SAP30L, MKLN1, DRAM1, RABGGTA, CAMSAP2, KIF11

Column: pcbi.1005633.s013.xlsx-Table_S11-Unnamed_966
Caption: influenza symptoms, as shown in Fig 3 and S2 Fig. There were 10 sDNBs (**S11 Table**)  sDNB and early-warning signals based on the other threshold.(XLSX)  Click here for additional data file
Genes (6): DDX3Y, HEBP1, MYDGF, DNAJC1, TLR1, MARCKS

Column: pcbi.1005633.s013.xlsx-Table_S11-Unnamed_967
Caption: influenza symptoms, as shown in Fig 3 and S2 Fig. There were 10 sDNBs (**S11 Table**)  sDNB and early-warning signals based on the other threshold.(XLSX)  Click here for additional data file
Genes (6): SOD2, IGFLR1, AP1S1, CETP, SPRED2, SLK

Column: pcbi.1005633.s013.xlsx-Table_S11-Unnamed_968
Caption: influenza symptoms, as shown in Fig 3 and S2 Fig. There were 10 sDNBs (**S11 Table**)  sDNB and early-warning signals based on the other threshold.(XLSX)  Click here for additional data file
Genes (6): FAM20B, EVI2A, NPY1R, MNDA, RHOT1, HAUS7

Column: pcbi.1005633.s013.xlsx-Table_S11-Unnamed_969
Caption: influenza symptoms, as shown in Fig 3 and S2 Fig. There were 10 sDNBs (**S11 Table**)  sDNB and early-warning signals based on the other threshold.(XLSX)  Click here for additional data file
Genes (6): PMVK, SMC3, RPN1, CDC42BPA, AKIP1, PDP1

Column: pcbi.1005633.s013.xlsx-Table_S11-Unnamed_970
Caption: influenza symptoms, as shown in Fig 3 and S2 Fig. There were 10 sDNBs (**S11 Table**)  sDNB and early-warning signals based on the other threshold.(XLSX)  Click here for additional data file
Genes (6): AAMDC, FOXF1, NRBF2, FAM8A1, UROD, LILRB2

Column: pcbi.1005633.s013.xlsx-Table_S11-Unnamed_971
Caption: influenza symptoms, as shown in Fig 3 and S2 Fig. There were 10 sDNBs (**S11 Table**)  sDNB and early-warning signals based on the other threshold.(XLSX)  Click here for additional data file
Genes (6): EXTL2, MED21, TMBIM4, CKM, MEP1B, CSNK1G1

Column: pcbi.1005633.s013.xlsx-Table_S11-Unnamed_972
Caption: influenza symptoms, as shown in Fig 3 and S2 Fig. There were 10 sDNBs (**S11 Table**)  sDNB and early-warning signals based on the other threshold.(XLSX)  Click here for additional data file
Genes (6): GALK2, IGFBP5, GYG1, ARFIP1, MYD88, MVB12B

Column: pcbi.1005633.s013.xlsx-Table_S11-Unnamed_973
Caption: influenza symptoms, as shown in Fig 3 and S2 Fig. There were 10 sDNBs (**S11 Table**)  sDNB and early-warning signals based on the other threshold.(XLSX)  Click here for additional data file
Genes (6): MYB, TMC5, TRA2A, STOML2, ABHD18, MTF1

Column: pcbi.1005633.s013.xlsx-Table_S11-Unnamed_974
Caption: influenza symptoms, as shown in Fig 3 and S2 Fig. There were 10 sDNBs (**S11 Table**)  sDNB and early-warning signals based on the other threshold.(XLSX)  Click here for additional data file
Genes (5): IDH3A, SLC39A1, COMT, CSTA, PLA2G4A

Column: pcbi.1005633.s013.xlsx-Table_S11-Unnamed_975
Caption: influenza symptoms, as shown in Fig 3 and S2 Fig. There were 10 sDNBs (**S11 Table**)  sDNB and early-warning signals based on the other threshold.(XLSX)  Click here for additional data file
Genes (6): ACAP2, LYN, OSTM1, CCNF, MSL3, CLIC1

Column: pcbi.1005633.s013.xlsx-Table_S11-Unnamed_976
Caption: influenza symptoms, as shown in Fig 3 and S2 Fig. There were 10 sDNBs (**S11 Table**)  sDNB and early-warning signals based on the other threshold.(XLSX)  Click here for additional data file
Genes (6): JAK3, FAS, RHBDL1, TMEM184C, PCNA, OSTM1

Column: pcbi.1005633.s013.xlsx-Table_S11-Unnamed_977
Caption: influenza symptoms, as shown in Fig 3 and S2 Fig. There were 10 sDNBs (**S11 Table**)  sDNB and early-warning signals based on the other threshold.(XLSX)  Click here for additional data file
Genes (6): CSTF2T, TXN2, RNH1, PDK4, ABCB6, SMU1

Column: pcbi.1005633.s013.xlsx-Table_S11-Unnamed_978
Caption: influenza symptoms, as shown in Fig 3 and S2 Fig. There were 10 sDNBs (**S11 Table**)  sDNB and early-warning signals based on the other threshold.(XLSX)  Click here for additional data file
Genes (6): DEK, CPT2, LMCD1, PPP2R2A, MIA3, ACAP2

Column: pcbi.1005633.s013.xlsx-Table_S11-Unnamed_979
Caption: influenza symptoms, as shown in Fig 3 and S2 Fig. There were 10 sDNBs (**S11 Table**)  sDNB and early-warning signals based on the other threshold.(XLSX)  Click here for additional data file
Genes (6): MAPKAP1, PCCB, DCAF6, AOC1, TYMP, CALCOCO2

Column: pcbi.1005633.s013.xlsx-Table_S11-Unnamed_980
Caption: influenza symptoms, as shown in Fig 3 and S2 Fig. There were 10 sDNBs (**S11 Table**)  sDNB and early-warning signals based on the other threshold.(XLSX)  Click here for additional data file
Genes (6): SCAMP1, SCRG1, POMP, ITPRID2, ZNF148, CLEC2B

Column: pcbi.1005633.s013.xlsx-Table_S11-Unnamed_981
Caption: influenza symptoms, as shown in Fig 3 and S2 Fig. There were 10 sDNBs (**S11 Table**)  sDNB and early-warning signals based on the other threshold.(XLSX)  Click here for additional data file
Genes (6): RGS3, GNG5, KLK11, GLUD1, HSPH1, KCNJ2

Column: pcbi.1005633.s013.xlsx-Table_S11-Unnamed_982
Caption: influenza symptoms, as shown in Fig 3 and S2 Fig. There were 10 sDNBs (**S11 Table**)  sDNB and early-warning signals based on the other threshold.(XLSX)  Click here for additional data file
Genes (6): CTSH, ATP5F1E, PHLDA2, PSEN2, TNFSF8, HSPB2

Column: pcbi.1005633.s013.xlsx-Table_S11-Unnamed_983
Caption: influenza symptoms, as shown in Fig 3 and S2 Fig. There were 10 sDNBs (**S11 Table**)  sDNB and early-warning signals based on the other threshold.(XLSX)  Click here for additional data file
Genes (6): USP29, SEMA3C, ITGA4, FAM120A, TMEM176A, LHFPL6

Column: pcbi.1005633.s013.xlsx-Table_S11-Unnamed_984
Caption: influenza symptoms, as shown in Fig 3 and S2 Fig. There were 10 sDNBs (**S11 Table**)  sDNB and early-warning signals based on the other threshold.(XLSX)  Click here for additional data file
Genes (6): THOC7, RPS9, LST1, BMP2K, TENT5C, CCT7

Column: pcbi.1005633.s013.xlsx-Table_S11-Unnamed_985
Caption: influenza symptoms, as shown in Fig 3 and S2 Fig. There were 10 sDNBs (**S11 Table**)  sDNB and early-warning signals based on the other threshold.(XLSX)  Click here for additional data file
Genes (6): NIP7, CHAF1B, MGAT1, LIAS, SELL, KANSL1L

Column: pcbi.1005633.s013.xlsx-Table_S11-Unnamed_986
Caption: influenza symptoms, as shown in Fig 3 and S2 Fig. There were 10 sDNBs (**S11 Table**)  sDNB and early-warning signals based on the other threshold.(XLSX)  Click here for additional data file
Genes (6): JAM2, SERPINB9, OGFRL1, MYL12B, TCN1, MAT2B

Column: pcbi.1005633.s013.xlsx-Table_S11-Unnamed_987
Caption: influenza symptoms, as shown in Fig 3 and S2 Fig. There were 10 sDNBs (**S11 Table**)  sDNB and early-warning signals based on the other threshold.(XLSX)  Click here for additional data file
Genes (6): SUPT16H, BCL2L13, ATP5F1E, HTATIP2, PEF1, VTI1B

Column: pcbi.1005633.s013.xlsx-Table_S11-Unnamed_988
Caption: influenza symptoms, as shown in Fig 3 and S2 Fig. There were 10 sDNBs (**S11 Table**)  sDNB and early-warning signals based on the other threshold.(XLSX)  Click here for additional data file
Genes (6): ACSL1, PLEKHO1, ARG2, ADPGK, SPG21, NGFR

Column: pcbi.1005633.s013.xlsx-Table_S11-Unnamed_989
Caption: influenza symptoms, as shown in Fig 3 and S2 Fig. There were 10 sDNBs (**S11 Table**)  sDNB and early-warning signals based on the other threshold.(XLSX)  Click here for additional data file
Genes (6): PSTPIP2, RHOT1, HNRNPC, ZBTB6, FGF13, EGLN1

Column: pcbi.1005633.s013.xlsx-Table_S11-Unnamed_990
Caption: influenza symptoms, as shown in Fig 3 and S2 Fig. There were 10 sDNBs (**S11 Table**)  sDNB and early-warning signals based on the other threshold.(XLSX)  Click here for additional data file
Genes (6): BEX1, RBBP4, EIF4E, MAPKAPK3, GLRB, GUCA1A

Column: pcbi.1005633.s013.xlsx-Table_S11-Unnamed_991
Caption: influenza symptoms, as shown in Fig 3 and S2 Fig. There were 10 sDNBs (**S11 Table**)  sDNB and early-warning signals based on the other threshold.(XLSX)  Click here for additional data file
Genes (6): THOC7, TMCC1, MGAT1, UBE2J1, LDAF1, TNFSF10

Column: pcbi.1005633.s013.xlsx-Table_S11-Unnamed_992
Caption: influenza symptoms, as shown in Fig 3 and S2 Fig. There were 10 sDNBs (**S11 Table**)  sDNB and early-warning signals based on the other threshold.(XLSX)  Click here for additional data file
Genes (6): GSTM3, DDX43, ZNF430, VIPAS39, QTRT2, CD59

Column: pcbi.1005633.s013.xlsx-Table_S11-Unnamed_993
Caption: influenza symptoms, as shown in Fig 3 and S2 Fig. There were 10 sDNBs (**S11 Table**)  sDNB and early-warning signals based on the other threshold.(XLSX)  Click here for additional data file
Genes (6): CTNNBL1, TMEM9B, SOHLH2, DCPH1, NPC1L1, LRRFIP2

Column: pcbi.1005633.s013.xlsx-Table_S11-Unnamed_994
Caption: influenza symptoms, as shown in Fig 3 and S2 Fig. There were 10 sDNBs (**S11 Table**)  sDNB and early-warning signals based on the other threshold.(XLSX)  Click here for additional data file
Genes (6): PPP1R15A, PNO1, TSPAN14, RAB20, P2RY6, GCA

Column: pcbi.1005633.s013.xlsx-Table_S11-Unnamed_995
Caption: influenza symptoms, as shown in Fig 3 and S2 Fig. There were 10 sDNBs (**S11 Table**)  sDNB and early-warning signals based on the other threshold.(XLSX)  Click here for additional data file
Genes (6): CDC25A, GNAI3, FGD6, BMX, CREB5, MRPS33

Column: pcbi.1005633.s013.xlsx-Table_S11-Unnamed_996
Caption: influenza symptoms, as shown in Fig 3 and S2 Fig. There were 10 sDNBs (**S11 Table**)  sDNB and early-warning signals based on the other threshold.(XLSX)  Click here for additional data file
Genes (6): SHISAL1, KIF1B, IBTK, OSGIN2, NCKAP1L, KLHL12

Column: pcbi.1005633.s013.xlsx-Table_S11-Unnamed_997
Caption: influenza symptoms, as shown in Fig 3 and S2 Fig. There were 10 sDNBs (**S11 Table**)  sDNB and early-warning signals based on the other threshold.(XLSX)  Click here for additional data file
Genes (6): TTC38, WDR11, DCPH1, CARD8, CCR10, CSE1L

Column: pcbi.1005633.s013.xlsx-Table_S11-Unnamed_998
Caption: influenza symptoms, as shown in Fig 3 and S2 Fig. There were 10 sDNBs (**S11 Table**)  sDNB and early-warning signals based on the other threshold.(XLSX)  Click here for additional data file
Genes (6): MVP, GYG1, ERLIN1, PTPN14, LIPA, MLX
